Source: Rummagene, which extracts columns of genes from supplementary tables. Genes are given as human symbols even where the study used another organism, and not in the table's order.

Genes (255): PLCB1 TLR4 TLR7 RAC1 TCF4 CXCL6 C1S CD55 GNAQ IL4 IL10 C6 STAT3 ALOX5 PTGER1 IL1A MAP2K4 MASP2 OAS2 CYSLTR1 MAP3K7 IL1R1 ARG1 PIK3C2G CDC42 TLR9 CCL11 LTB IRF3 IL23R FXYD2 FLT1 RAF1 CLTC IFIT1 NLRP3 MAP2K6 CXCR2 CXCL1 HDAC4 IL1RAP OXER1 MAPK1 CCL21 CD163 MYL2 IFNG PTGIR MAPK14 MAFK PDGFA KNG1 TNFAIP3 IL13 CCL17 CSF1 CXCR4 CCR3 DEFA1 IL3 HSPB2 TLR5 TLR6 FOS HMGB2 CCL4 IRF7 GUSB CCL7 MMP3 OASL PTK2 HMGB1 IL12A SHC1 TOLLIP HSH2D BIRC2 MAPKAPK5 MMP9 CCR4 IL22RA2 AGER DAXX TGFB3 IFNB1 TNF IRF1 HLA-DRB1 NOD2 TLR3 PLA2G4A HMGN1 NR3C1 CXCR1 CD86 IL2 CXCL2 MRC1 IL18 PTGDR2 PGK1 TUBB C5 HIF1A TRAF2 PRKCB PTGFR CCL8 RAPGEF2 LIMK1 CXCL3 C1R IL6 TSLP TWIST2 STAT1 MEF2C TNFSF14 NOS2 ALOX15 HRAS LTB4R IFNA1 TLR2 IL7 CRP BORCS8-MEF2B IRF5 CCL20 C3 MEF2A NFE2L2 PTGS1 CCR7 ITGB2 C1QB IL23A RPS6KA5 HPRT1 IL5 TYROBP IL12B CCL24 IL18RAP CREB1 C7 CXCL5 C4A NOD1 C3AR1 C9 IL17A MAPKAPK2 AREG MAX CCL22 MAPK3 MASP1 MAPK8 NFATC3 FASLG ATF2 CCL19 MAFG RELA PTGS2 CCR1 RELB RIPK1 CCL13 CEBPB GAPDH RIPK2 NOX1 TREM2 CXCL8 BCL2L1 C2 IL10RB CSF3 GNGT1 TRADD MAFF CCL5 IL1RN IL11 IFI44 SMAD7 MX1 IFIT3 CXCL10 MKNK1 C8A TGFBR1 LTA C8B PTGER2 MYC MX2 RHOA IL15 IL6R CD4 TLR8 CCL23 IL9 CFB CCL3 LY96 IL22 BCL6 GRB2 MYD88 ALOX12 CXCL9 TGFB1 GNB1 NFKB1 CD40 TLR1 IL1B MAP3K9 TBXA2R ROCK2 ELK1 CSF2 MBL2 CFL1 JUN IFIT2 KEAP1 STAT2 CYSLTR2 CCL2 TGFB2 CFD GNAS PPP1R12B IL21 CCR2 MAP3K5 CCL16 MAP2K1 CD40LG C1QA PRKCA PTGER3 HSPB1 MAP3K1 DDIT3 MEF2D LTB4R2 PTGER4 HLA-DRA
Column: 12879_2019_4471_MOESM3_ESM.xlsx-A_Time_course_ratios-Gene_Name
Caption: (MRM16) and the cells harvested at different time points post-infection (days 0, 1, 2, **3**)  Additional file 3. nCounter panel data. (A) Time course of infection experiments in SK-N-SH cells given as a ratio relative to uninfected cells (day 0). Pathway scores used for heat-map generated from nCounter panels of infected (B) SK-N-SH and (C) neuronal cells

Paper: PMC6819652
